Paper: PMC5638799
Source: Rummagene, which extracts columns of genes from supplementary tables. Genes are given as human symbols even where the study used another organism, and not in the table's order.

Column: 41598_2017_13382_MOESM1_ESM.xls-nSL_PBS_missense_1-Unnamed_5
Caption: method on its own (Fig. 2c). This approach yielded 42 missense hits (Supplementary Table **S1**)  Supplementary Information
Genes (35): ACCSL ADAM7 ADGRG6 AK4 AKAP6 APOH ASCL5 ATG2B BRCA2 CD8B COL9A2 EPAS1 FLG2 IL22RA1 IMPG1 ITPKB IVL KIAA0586 KIF26A KRTAP19-8 LBP MEGF6 MTRR OR52W1 PLCG2 RBM15 ROBO2 SEC14L4 SEPSECS STXBP5L SUN1 TAS2R40 TMEM132C TRAP1 URB1
